Paper: PMC9241446 (part 11 of 50)
Source: Rummagene, which extracts columns of genes from supplementary tables. Genes are given as human symbols even where the study used another organism, and not in the table's order.

Column: DataSheet_1.xlsx-Supplementary_file_1-Unnamed_22
Caption: R-packages limma (28) and clusterProfiler (29) respectively. The gene set libraries for GSEA ( **Supplementary File 1**)  Gene set library for GSEA  Click here for additional data file
Genes (1617): SLC5A9, FOLR1, MAP3K15, NF1, GOSR1, TLR4, MYLK3, RILP, BABAM2, HSPA4L, RAB26, ADAM8, DPP10, SCEL, SMARCAL1, NHLRC2, NUDT7, KLB, IRF3, MYOZ1, NDUFS1, HCN4, KCNJ18, CD40, CPZ, PSMC4, LPCAT4, RARG, LPAR1, STMN2, KCNG1, POC1B-GALNT4, UBE3D, ATP2A1, GNG2, H2AB1, DCLRE1B, IL23A, PKD2, IL2RG, RNF144B, NGFR, USP6NL, TOMM40L, MZB1, LRP5, XBP1, HPSE2, NDUFA6, WNK4, KHSRP, C4B, RHNO1, EXPH5, CREB3L1, CXCL6, MACF1, MYF6, TRPV6, PTPN23, FMR1, DUSP10, FIS1, B4GALT4, SHC4, MAPK10, CLSTN2, TXK, OTUD7B, PRL, COL7A1, BCL10, EPHA2, NYAP1, CD2, SYTL3, LRP2, TAL1, INS, ANKS4B, GTF3C6, BMP2, ADORA3, CYP2U1, ITGB1BP1, C2CD4A, BCCIP, PF4, FNBP1L, BABAM1, ARHGEF7, RBPMS2, CSF2, RAC1, ADM, AQP3, PC, OR1A2, SPARCL1, IRS1, INTS7, REV3L, CASP3, SRSF3, PPFIBP2, DOC2B, SH3D19, ZNF423, PRKCG, SLC25A46, FECH, SALL1, ARPP19, SGMS2, SIX1, SRFBP1, FAS, SOCS5, ZFPM2, ADCY3, ZPR1, WASHC1, AQP1, LMCD1, NDFIP1, CXCL9, AP2A1, CPM, SERPINE2, IL9R, AK9, CNOT9, ANP32D, SPTBN1, JPH2, IRAK1, TNNT1, CCN2, LIPG, ORAI1, ASCL1, PI4K2A, IRAK3, CKLF, VIL1, IL7R, MIEF2, PSAP, NLGN3, GALNTL5, NT5C1B, CREBL2, CXCL5, STK39, EPO, ESPN, CCNC, CAMSAP2, DAZ4, CEP89, RRN3, DHX33, TLR2, PHETA2, IDO2, HOXB8, SCX, PLK3, PIGH, BMPR1B, ELOVL2, ALDOC, SOS1, CERS5, EGR3, MAPK1, ACIN1, ATP5MC2, NOX1, MAN1C1, MCL1, LST1, PFKP, INHA, TFR2, MAML1, OR2A4, SLC1A6, ABCB6, SLC22A14, SRSF6, MTA1, PRR4, BCAR1, TRIM16, CLCF1, PCYT1B, UBN1, CACNG5, GCNT1, CHPF, TSLIG3B, NHP2, SLC27A2, TACSTD2, LRP8, HDAC7, TBC1D9B, MYH11, SNU13, RARA, STK26, DCP1B, PPIE, ERRFI1, CD244, MDM2, CRY1, TAF1D, MEGF8, POLR1B, STXBP6, DCHS1, LPIN3, DENND2B, DPEP1, TLR8, AKR1B1, YRDC, INHBA, GGT1, ADRB1, NUP85, MT-ND6, CALR, PTPRC, FOXG1, MECP2, SLC26A5, CPT1B, MBIP, MAP3K8, BAX, PNPLA2, BLOC1S6, KIT, MTPN, PLOD2, DYDC1, SLC25A13, NPRL2, QRICH1, ARHGEF2, FDFT1, PARVG, RIMS2, CPNE6, OAT, PRKD2, ELMO1, HS2ST1, HAX1, OAZ1, CSRNP3, CCL3, NDRG1, CATSPER2, DLL3, SF3B5, HIP1R, CLYBL, RANGRF, CREBBP, A3GALT2, ATF3, YWHAE, FLOT1, F2RL3, RAF1, CENPS, PTPN6, PTBP1, NMUR1, ZDHHC21, NDRG4, MT1F, HYOU1, EIF4B, HDAC2, SLC44A4, KIF14, MEIOB, LRP6, MDFI, PLEK, RAN, GDA, PPT2, IVL, MTPAP, ARL5A, IGFBP7, SULT1C2, CAPZA3, THBS1, RBM27, IAPP, SPRTN, PARD6G, SCN3B, VPS52, CDO1, PRKN, FLRT2, FASTKD3, KIF5C, TNRC6C, ROR1, SNRPF, MTCL1, LRSAM1, YWHAG, IL6, CCDC40, OR56A4, JOSD2, SOAT2, SSR2, RILPL1, COL9A1, SFTPA1, DSCAML1, NCAPD2, GYPA, TNF, ACOX3, CDC73, PTHLH, OGDH, CLU, EXOC1, TEK, FRK, TALDO1, PFKFB4, NOP10, TAS2R41, BRK1, ADA, CLN8, HLA-DQB2, CDCA2, SLAMF7, IFITM2, GPM6A, CCNT2, MYC, ASAH1, GLI1, PALD1, MLST8, ADCY7, PIK3CA, FNDC1, PLCD3, TRABD2A, SLC1A2, ASB1, ATP5F1D, SCG3, PNLIPRP2, S100A8, AACS, CBFB, EAPP, CDH2, SLC25A23, NDUFB10, AKT2, CDKN1B, PSMD10, ERCC2, TLN1, SRSF7, HHIP, INS-IGF2, SMARCB1, TRIM33, THG1L, GTF2E2, SLC1A4, S100A6, HDAC1, SEH1L, MATN4, TRIM21, DAP3, NECTIN3, STAMBP, NUP43, CAPNS1, KDM6B, ZC4H2, PLPP4, TYRO3, AGTR2, NOL3, GFUS, CREBZF, SPRY2, SEC61A1, MT-ATP6, CHIC2, LTB4R, CD177, CRB3, MESD, PLXNB1, CCNH, HNRNPC, PTPRS, GATA4, CFHR5, S100A13, SEMA3F, ATF1, CPT2, UBE3A, GPATCH2, BACH1, DTX1, HSPA1B, ABCG4, STAP1, COX17, GSTA2, TRPC7, SCAI, NPTN, SOX8, STOM, HNRNPF, IRF7, RUVBL2, SGF29, CACTIN, HDAC5, LGALS9, SRI, CCL2, GLI2, FUT8, EPHB3, CDH13, TMED10, YWHAB, PLOD3, BMP4, LATS1, PDGFB, ZSWIM5, AP1S3, FIGN, ABCG5, COL5A1, USP33, NLRC4, MVD, NELFA, IL6R, SLC8A1, IDI2, SPRY1, AGR2, LPCAT3, FGF2, PLAA, GAS6, LOC102724971, IKBKB, PARN, AK2, PFN4, CDH17, MAOB, GRIK2, ADCY8, DCP2, L3MBTL2, SLC17A8, DYNLRB1, MAPKAPK5, ELK1, DCUN1D4, CCDC22, IFNK, PSMB6, SRRT, ACVRL1, MSH3, SCT, SLC26A7, IL1RAPL1, CCL4, SLAMF1, S100A4, RPL11, SRPX2, APELA, BMP10, SMCR8, MAP2K4, ACAT2, SERGEF, MAP4K3, COL8A1, PRKCA, SEMA5A, CSRNP2, OTC, RGMB, DLL4, VPS4B, UBQLN1, FOXO3, UQCR10, SEC22B, FKBP6, DCUN1D3, IFT88, MLKL, CLEC10A, RABGAP1L, GH2, NLGN2, HTRA2, PREX1, LONP2, TOP2B, JAML, RIPOR2, DGKA, BIRC2, MFN2, RPL10, WAS, GALNTL6, PM20D1, ALKAL1, SLC25A29, TRIM44, RAB29, TPBG, BID, RHCG, POLD3, CAMSAP1, DERL1, PDK4, PPARGC1A, LOXL3, LEPROT, SIGIRR, KLK2, ATG4A, CLDN3, HNF4G, SEC24D, ADRB2, BARD1, HSP90B1, MYADM, HIBCH, ZFP36L2, ASAP2, SOX2, LTF, CT45A2, HPGD, SDC3, FXYD6, CES1, KDM1A, ADCY1, ADAMTS7, BLOC1S5, NLRP7, VTCN1, CREB3L3, CD47, CDK6, MRPS7, ASPA, TAF1C, H4C8, KDR, CCND1, EDA, MESP1, ROCK1, KLF10, NREP, MS4A2, RALB, ERCC3, BCL2A1, TANK, TCTA, SIX4, FBN2, ALDOB, MAD2L1, DHX9, PIK3C3, CCDC170, ARF6, SPAAR, ADAMDEC1, MAST2, OR13C4, PON1, IFT22, COX20, GNG5, PPP1R3A, TNFSF4, KMT2E, PPP3CA, AJUBA, PCDHB9, DVL2, HFE, CNOT1, VIM, IL6ST, MBL2, CYCS, ISG20, AHI1, NNT, RYR2, UBE2N, ALOX15, TMED2, C1QBP, WASHC2C, CCAR2, HES5, TMEM161A, CCNK, LGALS3, DDX3X, TSG101, FRY, PSMD12, CDH9, MTMR1, PITX3, PTPRO, ATP5IF1, APP, HIP1, POLR3D, MTHFD1, SLC3A2, CELF3, INTS13, TRPC1, RNF139, AQP8, SLC38A2, CSF3, WNT8B, CDA, S100A12, SUPT4H1, PHLDB2, MCU, LCP1, LEPR, CHEK1, BAIAP2L1, ICAM1, POLR2A, CYP2F1, TRADD, HK1, MYO6, CD1D, S1PR3, HTR2B, TFRC, UBE2D3, DEDD2, VAMP2, FAT2, EIF4A3, SFRP1, CLASP2, VPS16, IFNG, CCDC71L, GHRHR, DSCAM, ATP5PO, PKHD1, MVB12B, SCFD1, ATF4, ZBTB1, PIN1, ATP6V1D, CTTN, ITPR1, RNF31, HHLA2, KLK6, SPRED2, CFTR, H2BW1, FOXC2, ADAM9, NRP1, PSMC2, RAD9A, NDUFAF1, CALM1, SKAP2, GSTA3, LDLR, PDE3A, AGO3, PSMB10, HNRNPU, TNRC6B, TWF1, DDX39B, CCDC62, HOXA11, SLC26A4, PPME1, CRHBP, NHLRC3, ATG4B, PPIF, TLR5, RETREG1, CNTN1, FSHR, COMT, AXL, EVPL, KDELR2, MAGEF1, FZD1, SPDEF, CALM2, ARSA, ZP3, BAG6, SCNN1A, EZH2, TNFSF9, ATP5F1E, PDXK, PREB, TFB1M, CISD2, C4A, NEIL1, EFEMP1, KRT16, SHC1, CDK2AP2, TENM1, PAK2, CSF1R, GOSR2, APC, ORMDL3, SPI1, RAB11FIP2, REEP4, PLCE1, NUP93, HRG, UBE2V2, CKS1B, SIK1, SEMA3E, FASLG, E2F2, SMC5, ANGPTL3, FGFR1, PRR5L, RAB3GAP1, FLT1, HAAO, CWH43, POP7, WDR1, FSCN1, SLC25A1, COX6A2, ABRA, PLAU, HLA-G, FZD10, OR56A5, GRK1, CDH6, CD40LG, NEDD4, ZNF703, ATP6V0D1, ORM2, ADCY2, XYLT2, CNN1, CD24, NPTXR, TRIM15, SHC3, ALDH3B1, KCNE2, RELA, ATP5F1A, S100A9, ELANE, TAB3, LPL, DEFB1, SP100, TNP1, ABHD1, CYP2D6, PLXND1, ATP5MC3, SPARC, HAO2, FOXC1, GSPT2, ADCY5, CCL26, CRABP1, HSD11B1, AMOT, PSMD14, PRKAB2, HSPA1A, CSN3, FOXO1, ARHGAP36, GAPDHS, BOLL, HBB, AAK1, DAG1, PLA2G10, DDX4, BMPR2, NTF4, CASP14, CYP2E1, CHMP4C, CELSR1, SIAH2, DIABLO, YTHDC1, TP53, HIPK4, LRGUK, KIF20B, ALMS1, GRIN3A, KNG1, CRKL, CLEC4M, CLTA, SOCS3, ANOS1, AGPAT4, DIO2, CFAP20, PIK3R3, TESK2, FGFR3, ATP6V0A4, SLC9C1, LAMP2, PIK3R2, DHTKD1, SP7, CXCL8, NLRP10, CST8, RNF220, UBB, HMGN1, SRSF4, FMN1, PLPPR4, TLR6, MRGPRD, EPHA4, MT-CO3, SELENON, POLE4, SLC40A1, NRXN1, IDI1, ITGA2B, GSK3B, APCDD1, ABCC1, NDUFA13, SPTBN5, CIB1, MMP24, YEATS2, PLA1A, HDGFL3, STUB1, EP300, ZDHHC22, CHRM4, PPP2R5D, ATP10A, S100A7, AURKA, MOGAT1, PINK1, MTMR3, ID2, MAD2L2, PRKD1, MTMR9, STXBP5, CUL1, HELB, MYL2, PGAP3, UCK1, CYP2D7, COL1A1, MSTN, FITM2, HEY2, PYGL, CUX2, HDAC3, XCR1, UBE2M, ZFP36L1, ABRAXAS2, CD81, AMTN, SFN, CHRNE, CCNT1, SHMT2, HACD2, NFKBIE, NFE2L2, ENO1, SLCO1C1, SRGAP2, NEXN, TRAF1, CSE1L, HNRNPH1, UGGT1, OR6C3, ST3GAL5, MEX3B, ABLIM2, CFL1, C2CD4D, MEST, PTEN, VPS28, DGKE, CEMIP, LPGAT1, LEP, SRPX, VCP, TNFAIP3, MRPL1, KANK1, CSN1S1, TLR3, CRPPA, MT1HL1, SDC1, GOLGA8H, AHCTF1, SPDL1, ARAF, COPS2, CHMP4A, CENPQ, PSMD11, OSBPL1A, RPL27, TCIRG1, MPG, PNLDC1, CALML3, CD22, EIF1B, DGKD, PAX2, STX10, NIT2, NUDT15, FUT5, KEAP1, SPPL3, ZMYM3, SLC39A3, LRP4, NLRC3, ULK1, STRAP, ATM, CNOT3, CHMP5, PSMC3, ABL1, CD44, TRIP12, IFT54, SCN3A, MTMR2, PARG, NCK1, SERPINE1, MAP3K7, TTF1, CNTF, DEFB4A, AKT1, SLC23A1, SLC16A4, CNEP1R1, CCN1, ATG5, BECN1, EGFR, MRE11, GLS, RAB20, MCTP1, HERC3, PYCARD, ADTRP, PIK3C2G, PDCD4, PARS2, SLIT3, SPG21, ATP5MG, METTL14, ANG, MUC21, GATA3, SAMD15, CACNB1, CD86, TSPO, MYBL1, ORC2, SAMSN1, MT1E, PNPLA3, HPSE, BMP6, POT1, CDK10, CYRIB, UBE2Z, STAM2, CHORDC1, OTUD3, PDGFC, PLPP2, PRKAG2, PFN2, DHX58, DHX8, APCS, RAPGEF3, POLR2G, RAB5C, FZR1, MRNIP, GEMIN8, BCL2L11, NOSTRIN, PLXNB3, SIGMAR1, RYR3, CYP1A1, PCSK5, UBASH3B, MPO, RPTOR, NLRX1, RNF6, PINX1, IL17F, MCTP2, ANKRD54, PSMC1, FRAT2, RACK1, RPL28, SH3BP1, DEGS1, ITGB3BP, CYP3A4, CCKAR, SLC46A3, UBE2D1, COX14, SRF, GRIK4, CDKN2AIP, DPYSL2, ESPL1, OTUD4, ADCY9, GCLM, IFNL1, RPL29, PLA2G3, ABHD3, SHH, THBS4, ASAH2, LMOD3, PRKAG3, ATP5MF, CUL7, ULK2, PBLD, AGTR1, AURKB, FASN, ANKLE2, IL17D, CTNND1, PKD1, DNAAF11, FITM1, TNIK, OGN, HOXD3, NUP205, UBR5, TNRC6A, CUL4A, SLC46A1, SLC19A1, ANPEP, NIBAN1, NRAS, TMPRSS6, HSD17B8, SMC3, CLDN17, TOB1, LRRK2, TYSND1, POLR3G, ACOT4, NUMB, TNNT3, SPACA5, TEKT2, ZNF268, TRIM56, GALNT15, EXOSC8, COLGALT1, PIGV, MIXL1, ALDH18A1, CRYAA, SRD5A1, RAMP3, SRGAP2C, GPD1L, TICAM2, TRMT61B, PRKACA, GPRIN1, RORA, PRKCQ, EXOSC3, LAMP1, ERBB4, SKAP1, STC1, LPAR2, IFITM1, ULK3, MYL10, HSPD1, SHANK3, LRRC19, CBLB, ITPR2, PSMB11, ATP13A5, SIDT2, NKD2, LY6D, SOCS1, PIGQ, CDK2, PLCD4, ODAD3, GDNF, MTHFD1L, PCDHB7, ZNF155, LEF1, HTR2C, PRDM16, DDR2, TRIP6, E2F1, HS6ST1, SKI, PANK2, DOCK2, NLGN1, SNX9, SYCP3, EXOSC7, IARS2, RRP15, KYAT3, HDAC11, SLC19A2, XCL2, TRIM13, DEPDC5, CASQ2, BEND3, CHMP4B, SYNGR1, CDK5RAP1, HMGB3, PIK3R4, RAB39B, DOP1A, LSM11, GPS2, FHL1, TTF2, RPS24, RHOU, TLR9, NUP98, RGCC, SCG2, UBR2, ATP1A4, CRTC2, IQGAP1, MELK, ACTB, PABPC1, CSF1, CYP7A1, CDK2AP1, USP37, SLC22A5, NUP42, AGRN, PARK7, RAB7A, RASAL2, CNTFR, LY96, IFIT2, TTYH3, BBS4, RPS3, SPACA7, ING2, CD46, DOCK10, LRP12, SLC26A1, CCL19, ADCY4, TRPM4, CBL, ARTN, PTPRM, SLC26A2, FMN2, HSF1, ERBB2, DCANP1, IL17RA, SLC51A, ARHGAP35, BRD7, ACAT1, CRIPTO, LAMTOR4, IRS2, SQSTM1, TNFRSF11A, STX1B, HDAC9, DLD, PSEN2, DCTN1, LRRN2, CCDC88A, UQCRC1, HES1, RTEL1, APOE, CUEDC2, GOLGA7B, GNG7, HEXA, RNF7, GUSB, KIF2C, PIK3C2B, CNTN3, ATP1A3, HECW1, MICU1, LDHB, PCK2, ANTXR2, PMVK, BBS7, PTDSS2, ACSBG2, HSPB1, SCN10A, STAT6, CITED1, TRAK1, SLC26A8, DYNC1I1, LMOD1, HAP1, LRRC4, RBCK1, CLIC4, ZFP42, ATP1A1, SNX33, RHBG, ARHGEF5, ZNF335, PLEKHO2, LIMD1, PER1, SRC, CYBB, ZFYVE9, GPIHBP1, NDUFB8, TRIM8, TOGARAM1, CDKN1A, GPER1, NTF3, MAIP1, GSTP1, PDHB, PSMD9, ATRIP, PRKAA1, GABRB3, ACACA, SNRPB, ERO1A, ENG, RTN3, PNKP, INHBE, MAPKAPK3, HSFY1, CXCL3, CNDP1, SLC26A9, PFN1, SF3B3, FNTB, COX18, PODXL2, ACO1, WNT8A, KIF13A, SLC13A4, JCAD, KPNB1, RPP25, HMGB2, TATDN2, PRKAA2, TBPL1, RAB5A, CLOCK, SHANK2, CHRM1, MARVELD3, HMGB1, ITSN1, TP63, PSMD8, GALNT18, GLS2, RAB35, TGFA, ECHS1, LARS2, CCL11, IL22, GALNT14, MSH6, TBC1D5, ECE1, OBSL1, CNTN4, GMPPA, STX16, LRP1, RBMX, CHST3, ADCY6, AKT3, GEMIN2, MYH7, HRK, TAGLN, COL12A1, CLDN1, EPGN, ERP29, ARF4, SRSF5, ZNF830, CD63, JAK2, LDB1, NGEF, PCYT1A, TNKS, AGO2, SEMA3C, HLA-E, POM121, CD36, NYAP2, ERCC1, SLC5A5, ATF2, PYGM, MTMR4, UQCRC2, PFN3, RPL12, LLGL2, RPL10L, AGER, PNCK, EI24, NOD2, SNCA, PAF1, FER, DLL1, STS, CCND3, OTUD5, CNOT2, SNRNP200, APOC3, SHCBP1L, REG3G, CACNG8, TNFRSF1B, GPAM, CTCF, DCLRE1A, TRAF3IP2, PPARG, OR3A2, SLC9A1, MAP2K1, GDI1, MANBA, LGMN, NOC4L, NDUFV2, CENPO, CHMP7, BRCA1, VCL, RALA, NDNF, CTH, B4GALT1, FAM20B, APOO, ACOT7, ATP9B, APH1B, NOL11, ZC3H8, INTS11, PHLDB1, NPAS2, ZNF93, MYL11, PLK4, UBE2L6, CITED2, SLC39A5, DPYSL3, KANK2, NOTCH1, DDX5, ATP6V0A2, LCT, IL12A, BNIP3, ROCK2, BCL3, PIF1, SLC5A6, ZCCHC9, UGT2B7, TNFRSF8, UMOD, PAK1, CPLX2, TRMT6, CPEB4, PIEZO1, ITGA7, PHOX2B, SUPV3L1, CTSW, RBM22, CPEB3, ENTPD2, EPAS1, GSK3A, PLTP, EARS2, GPC2, ERCC5, IWS1, RCE1, NEU1, MAML3, PCDHB8, CALM3, FKTN, FRMPD1, DTL, NWD1, CHST9, PSMD7, EXD2, POLR1F, AKAP9, NOD1, LTN1, CCNF, BMAL1, C2CD5, VTI1A, SNX1, SULT1A3, RB1, F2RL1, PLA2G4B, FHIT, NKX2-5, CASP8, SRSF1, CDH26, FAT4, PTPN22, FGFR2, ZC3HAV1, CLSTN1, HEATR1, MTR, ITGAL, NUP35, ABCA3, SLC7A3, RAPGEF1, EPHA1, HAGH, THUMPD2, TIMP3, SIPA1L3, EZR

Column: DataSheet_1.xlsx-Supplementary_file_1-Unnamed_23
Caption: R-packages limma (28) and clusterProfiler (29) respectively. The gene set libraries for GSEA ( **Supplementary File 1**)  Gene set library for GSEA  Click here for additional data file
Genes (1557): AGT, CHST8, RANGRF, FOXO6, LUC7L3, ULK1, FSHR, FGD2, ACOT4, CBLC, APOC3, BICD2, PFN4, UBE2D4, UBE2D1, SYT2, SCNN1A, THBS1, GABRB2, SNCA, FGFR2, SF3B6, ARID2, SCX, LLGL2, ARF3, PDE7B, GCC2, TRAFD1, BMPR1A, KIR2DL4, GBP5, UBE3A, PF4, NF2, BID, HERC2, NFKBIA, GATA3, EPHB2, SULT2A1, C1QTNF3, MAML3, UTRN, SEMA3F, AKAP13, ASB1, COLGALT2, HMGCLL1, CCND2, DDX3X, NDUFV3, STRIP2, ULK3, BMAL1, HDAC5, CERS4, PLA2G5, LRP2, PC, CDH13, PPIH, PALM2AKAP2, IL23R, WASL, CIB1, CLASP2, SLC7A13, SLC9A1, CLN6, IGHMBP2, ANOS1, PATJ, PTPA, SLU7, SST, TYMS, NKX2-5, TRIM56, AK3, UBE2L6, TANK, HTT, BTRC, CHMP5, AWAT2, RAB1B, NUP37, HSP90B1, ATF6B, S100A6, TRIR, RECQL5, PTPN4, TPH2, S100A9, SLC46A1, CLTRN, RORB, IL27RA, FRAT1, DGKB, DHX9, SPACA4, SRSF4, ABRA, AKT3, OAS3, GLI3, TAX1BP1, MRPS16, ZFYVE9, IFI16, PKHD1, NCAN, KDM5A, ABCA1, PLA2G10, GFI1, TMEM9B, PPM1E, CDK2, CARNS1, FNTA, TBC1D20, MAPK7, CD28, FLCN, NOXO1, ENTR1, DYNC2I1, VPS28, CAPN2, HSPA1A, CXCL9, RBP2, XPO5, OR56A4, LRP6, PYGO1, TCHP, MRM1, ETFB, GMPR, SPTBN4, POR, CLEC3A, KDM1A, NUPR2, PEG10, PLCB1, GPR157, IFNL2, HDGFL3, FAN1, CTCF, APH1A, SNX33, TSPAN33, PDZD7, VIM, CDK14, PCDHB8, WNK4, GRIA4, PIK3C3, NUP85, STC1, BPI, HDAC2, TRIM71, HSPA14, DEFB4A, MCU, SPDEF, MTMR9, PSMD10, COL7A1, RIPK2, HMGB1, CASQ1, CT45A3, HFE, RHNO1, COX10, SENP6, ADCY8, DTX2, KDR, BCAT1, PCSK9, RASAL3, SLC45A3, SRC, EPHA4, GPER1, FGF12, KLHL38, XPC, LRP8, TRIM5, CISD2, TNFSF8, TRIM27, TATDN3, KCNE3, EIF1, POLR3K, POC1B-GALNT4, CD40LG, ADCY6, IRAK1, TPX2, CLIC2, GPR183, GALNT18, MFF, CXCL16, IFITM3, AEBP1, PIK3C2A, GPNMB, CASP8, FABP1, ADCY4, BCL2L11, GAS6, SOCS6, ANKLE2, ADCY5, CASP9, PEA15, CHEK2, FAAH2, FMR1, PRKN, HSPD1, TLR4, CPE, PRDM12, DVL1, FAAP20, CXCL10, DIS3L2, SERPINE1, CIB2, ADAM9, ZMIZ1, PRTN3, ALPK3, CDKN2AIP, ABRAXAS1, CNOT7, COL18A1, RUVBL1, C3AR1, CYFIP1, PLAT, IRAK3, NLRC4, PAGR1, PLXNB1, CRYAB, CAPN7, ATP5PO, CCDC60, PRODH, FYN, AGER, VPS4A, NEDD4L, SDSL, BMP5, PCYOX1, BMI1, ENO2, YWHAE, WASF1, OBSL1, ROPN1, ACADL, RUFY3, MYH9, IFNL1, BMPR2, PFKFB2, TMPRSS3, PIGG, DYDC1, SLC39A2, CDK1, TBPL2, NIT2, RNF222, POLR1H, SEC61G, BLM, B4GALT1, CDK16, PLPP1, RPL19, HSPA1B, TPTE, FGA, GDF10, HEY1, DDB1, ALOX12B, DGKD, SNX32, SFRP4, CBLB, RRP8, SLC3A2, TLR9, TESPA1, STX18, CREB3L2, DDX6, PITPNC1, ATP12A, HSD17B1, EVA1A, MAD2L2, PTEN, SESN2, THOP1, SLC6A20, HDAC7, FBP1, RAB7A, CDH18, CAB39, USP13, CBY1, AKAP9, PLA1A, IDI1, BCL2, TENT4A, MDH1B, BLOC1S4, GSK3B, SP1, CDK2AP2, SHC2, GABARAP, TRIM8, SLC26A6, RACGAP1, SCP2, MYOM3, OPN5, ADCY2, CCAR2, PRL, ST3GAL6, SLC13A5, TTBK2, HAAO, MT1X, FLRT2, SHISA2, MT1F, ELMO1, SLC16A8, AARS1, GRK2, FOXC1, RAMP3, KCNK5, HIP1R, SASH1, EZH2, IWS1, PDGFC, ADGRG6, CALM2, MEN1, DCTPP1, DCTN2, IL12RB1, TTYH1, CCNK, KCNG2, POLR2D, TGFA, TRA2B, IRS2, GBP1, SSBP1, SCIN, ARHGEF10, AURKA, APC2, THBD, SLC27A1, GNG2, NPR1, ATP5F1D, DCUN1D5, HNRNPC, FHIT, CCNH, DAZ3, PIK3R5, WDR1, NUMA1, RELA, ITLN1, CSF2, GRM2, EPHA1, BACH1, ABAT, UNC5A, UBE2N, RAPGEF2, PRKAA2, AKT1, CASQ2, PVR, CREBBP, MTPAP, ADCY9, GTF2I, UQCRC1, ULK4, PTS, FUT4, HYAL2, AGO3, ADIPOQ, PPP2R5A, NRG4, ATF4, FASTKD4, SMC6, ERBB3, TNKS, RMND1, CLDN3, CENPT, GSTA2, JPH1, AMBRA1, SOX2, THPO, PDE9A, POGLUT1, CDC123, GLS, LONP2, NPRL3, HMGB2, UBA7, YTHDC1, PPM1D, PHLPP1, HMGXB4, B4GALT3, EZR, RTN4R, PCSK5, PDSS1, C8G, GALNT9, CD247, TMEM161A, PON3, ADCY1, WNT6, COX8A, ITGAX, SPRY1, ATG4B, CCNC, BCL10, INSR, TRMT61A, TMED10, TSPO, PARD6G, NETO1, SLC35B2, WDR59, FLT4, MCFD2, DDX5, NES, PSMD7, MST1R, SLC7A8, SEC14L1, HS6ST3, PSMB11, SNX19, SLAMF6, ROCK1, THBS4, IFITM5, CAMSAP3, TAF1L, IL6, AIRE, ITM2A, GOLGA8B, PAF1, TAF1D, WNK3, OR1I1, DNAAF19, MRE11, SLC25A13, ABCG5, MASP1, E2F7, POPDC3, FAM20A, GOPC, CELSR2, ANKZF1, PFKFB1, PLEKHF1, MYH8, TIRAP, TAF9, HK2, TP53, PHB2, DELE1, GJC1, RDH5, CTSZ, CRHBP, RYR1, NUP35, PINX1, CD276, CALR, SMARCB1, GLA, CDK5R1, DPAGT1, KANK1, B4GALT6, GPHA2, DIO2, SPOCK2, HRC, RELB, SLC6A6, NSL1, RNPEP, ERBB2, PCF11, DYRK3, NCSTN, OGG1, RAC1, CD44, SLC2A5, RND3, NCAPH, CTRC, PRDM2, SHH, ZFP36L1, NLGN2, UBASH3B, NEU2, PTGS2, NEDD8, CR2, CENPS, PPARGC1A, GMPPB, ADIPOR1, PLPP3, CITED1, ZFAND2B, KCNK4, TAB2, DDIT3, MICA, INTS10, CENPP, FXYD3, C5AR2, STK4, MEIOB, MTFR1L, ATF2, RPF1, ACTG1, UBE2D3, NDUFB7, RIMS2, CLDN1, GUCY2C, LAMP1, ECM1, DLL1, CASP4, GPAM, CDH9, NOP53, ADRB1, H6PD, RB1, TNF, LCE1B, MTPN, C4A, CPLX4, RAB26, NDUFB11, VLDLR, FLT3, TNIK, TNNT2, ERCC2, PAFAH1B1, MRPL11, ANKRD13C, COX20, FAAP100, GTF2B, SLAMF1, PCGF1, DGKH, CH25H, NUP58, SUPT6H, LRP1, CDC73, PLCE1, DRD2, PHPT1, PCK1, ALAS2, ATP6V1A, NDUFV1, RPL12, OGDH, SLC26A8, SP100, PDE5A, NSD3, ATP9B, ELANE, MTMR4, ZMYND11, RAB11FIP1, RGN, FGF2, RPL3L, CHD8, RAF1, TEKT3, HACD1, NOTCH4, TBX20, GALM, ING2, PARD6A, PARK7, CNTN4, E2F2, PROZ, PSMB3, VCL, AQP1, TIMM10, ITGB1, SLC35B3, PSME1, RFX6, FXR1, CHRM5, PTPRM, PYCARD, SAR1A, SOS1, CIT, PNPLA1, BAG5, ADTRP, CRTC2, RELN, SEH1L, SEMA3A, TFF2, OPTN, TFAM, CAPN3, FERMT3, MTMR2, DUSP18, POLR1F, ERCC3, TMEM119, STX19, SMG1, COPB2, DEPTOR, NHP2, ADCY3, ASB5, EPO, PSMB10, CXCL8, LPGAT1, MAML1, GRB2, SCARB1, SAFB2, NET1, HES1, KIF20B, CHMP7, VPS52, PPID, RPS4Y2, MYL3, TRIM17, SMAD3, CES2, CHRNB1, TM9SF4, CTXN1, SIAH1, NUP160, GABARAPL2, KLF11, PDLIM5, CARF, HLA-E, BMP6, IFT46, ATR, CD24, AQP6, FGF19, PARG, MSX1, RNF5, GBP3, MRPS6, AMIGO1, HSPA4L, GYS1, IDI2, PSMD14, TAOK3, STX1A, STK39, ADM, RPS4Y1, TRIB1, TNFAIP1, NDRG3, PPP1CC, KCNE1, POLR1C, SIRPG, CETP, CYC1, IPO7, RPL11, SOCS1, JUND, ACTB, PLA2G1B, SPACA7, RTEL1, RPL29, PHF23, PAQR8, PFN1, ACSBG1, NHLH2, PNP, CALM3, RNF8, COX4I2, TRIM13, HDAC6, STMN1, TYMP, MAP3K7, IARS1, CSF1, TP53INP2, TRIM38, IL7, PEX16, PARN, ST3GAL3, OPRD1, STX1B, AGTR1, SOCS2, IKZF1, GOLGA8J, UBQLN4, AGPAT5, RPS24, ENO1, SDC4, HAO1, CHMP4A, FNBP1L, ASF1A, PRDM5, MCM4, CHORDC1, RHAG, ZIC1, GRAP, YAP1, PEX11G, TTN, CASR, HEMGN, CLEC10A, TNFRSF11A, HOXB1, MPI, NFKB1, HTR2A, CERS6, STX7, RPL10, MMP16, CPXM1, FBN1, CPVL, DGKQ, NOTCH1, MAN1A2, CHCHD5, STAMBP, RDH11, PLEK, EDEM1, NUP98, SLPI, RLBP1, PNKP, SLC60A1, ERLEC1, ADGRA2, AMOT, PLN, BTG1, CELSR1, ZNF675, F11R, BICD1, HPRT1, SYT7, NUDT15, TEK, GRIK2, GALNT10, IL22, AUH, RORC, CYP2J2, TREM2, AGAP5, SACK1D, RILP, CCNT1, TLR7, DYRK2, ODF2, FNDC3B, GSTT2B, INCENP, TRIM72, S100A10, LSM10, CDC14B, GPR20, SEMA5A, SULT1E1, CHDH, TBC1D14, C1QTNF4, KIF14, GPAT4, BRCA1, TAT, NDNF, FLRT1, ITGAM, CEBPG, HBB, ROR2, B3GNT3, C2CD4D, SRSF9, SCPEP1, ARAF, INSM1, PSMD9, HLA-DOB, MCUB, ABCB4, EPHB1, SLC25A20, BORCS8, GPHRB, RIPOR1, MT2A, MTA1, WDR62, SLC12A7, GALNT17, PKD2L1, SRI, CX3CL1, ZMYM4, CHRM1, CNOT4, RHO, GABRA2, CEBPB, LDHA, CD80, SLC19A2, PRCP, VTCN1, CCDC3, GCLM, PDGFB, HECA, USP6NL, PPIF, PIGU, YWHAH, AFF3, PAH, FGFR4, CPT1A, PKD2, ACACB, NPTN, NCF1, NUP205, EPHA2, HOXB4, POM121, SELENOI, APBB1, PSMD5, CBFB, VPS4B, MAPK13, LPCAT1, DVL3, SDAD1, AGTR2, ATP9A, IGF1, ARSB, ABCB10, CGB3, ZNF19, ITGA8, PIK3R4, GLI1, TCF21, PLVAP, OGT, PID1, SEC24D, PRNP, ZNF703, WNT4, GLI2, ARHGEF5, ST6GAL1, MAPK14, ALOXE3, CLTC, HRG, PLA2G4C, CREB3L1, ABHD2, SLC1A7, RTP4, DCLRE1C, MDM2, BMP4, NT5M, NGFR, ARHGEF6, SLC25A28, ADRA1D, YEATS2, RAB5A, PYDC2, GSTA1, SLC8A1, DAGLB, NRAS, ARHGEF7, PGAM4, DHX8, BBS4, LY96, AHCYL1, PIK3R2, NOL3, CDH1, TRIM59, C8B, CLU, LBP, TWF2, CAPZB, CHMP6, STRAP, ARRB1, CCL3, FER, CLOCK, TWIST1, CHD7, HES5, HNRNPU, TAL1, SPAAR, MYL9, RPL7A, SERINC5, UCP1, IL6ST, SLAIN2, LRP4, SNRPE, PANK2, TLR6, VIL1, PPIE, INS, TNPO1, SCN9A, CPNE1, EGFR, ARF6, MSH6, SDF2, LAMA5, RAB27B, GDF7, CPEB3, ITGB3BP, HDAC1, TPPP, LMF1, TIAL1, TNFAIP3, VPS16, POLR2B, CCL3L1, NRP1, SLC26A3, SLC26A5, CALML3, TGOLN2, DAG1, PROC, DOCK11, HLA-DRB1, DHCR7, MCEE, RAB35, SNX2, ABCA3, CNN1, ABCB6, ANKLE1, UBR5, NLRP12, ZDHHC19, CYB5R4, STRN3, NOSTRIN, AQP2, SCN4A, UBA52, SMAGP, CHRNG, SLC6A19, DVL2, SLIT1, ZFP36L2, IFT172, CSNK1D, ARF1, CHEK1, CD81, ATXN2, SFRP1, ZDHHC8, OR5A2, FOXO1, EXOSC6, KAT6A, CRKL, PRR5, CXCL12, EEF1AKMT3, LGI3, ABI3BP, H3C1, WAS, ACHE, C2CD4A, NDRG4, TCF4, CACTIN, IRF8, SCAF8, MICALL1, FOLR1, MAF1, CD34, CNDP2, PGAP3, OR13C4, PTH1R, ATP6V0A4, MYH6, BAX, SUCLG1, MRAP2, S100P, AKT2, IGSF3, PRKCQ, CD58, COPS3, PSMD11, CSF3, CALML4, FAM20B, FZD10, CT45A5, RBM22, CNOT9, GADD45B, CYP2R1, PIP4K2A, AGPAT1, CCM2, RIPOR2, CNTN1, RTN4RL2, ACSM2A, MAGEL2, RPP25, TNFSF4, GEMIN4, CDH15, HAVCR2, TRIP11, ASAP1, BABAM1, MGST1, ADAM8, FGFR3, ASAH1, RNF2, ITGA11, KCNE2, DTL, IL4, PTPDC1, SLC5A6, JAK1, ABCB7, RTF1, NLGN1, LMOD1, IFITM1, APOD, CYP7A1, KITLG, SNX9, CAPZA1, HNF1A, TMEM67, PLA2G4E, EXOC1, HSD17B4, YWHAB, KARS1, AP2S1, PFN2, SDF4, NPRL2, C4B, LEF1, AHR, CRB2, HHEX, CUL4A, PLBD1, PLK2, RCHY1, SFSWAP, HEY2, ATP2A2, PPIL6, FGF10, AURKB, NRXN1, DEFB1, COL9A2, AQP7, GPD1L, ZFP42, NUGGC, NUP54, PMAIP1, PPCS, CYSLTR2, PPP3CC, TRADD, TOMT, ERCC4, TMPRSS2, MESP1, CRP, TRPM2, JAK2, APOB, PLCD3, UBC, PRKCG, NDST3, AKR1D1, FOXE1, PANX1, MRPL13, SLC22A4, TACSTD2, MVB12A, APOE, APP, NCK1, LFNG, SOCS4, BEND3, SPRR3, PSMC1, CA14, BBC3, LRP5, RAD9B, PYGM, DDX47, SLC25A32, SLC26A4, CLC, PARL, PDPN, CNOT2, DRD1, KIF13A, MAP10, C1QBP, KLK5, CYP1B1, SCYL2, SLC1A1, RAD51AP1, ZNF155, SLC1A5, RAB17, NOD2, NOD1, DOCK2, MUC1, PLOD3, RETSAT, MICU1, NCAPD3, LCE1C, GALNT14, MVP, PTPRN, TUT4, KBTBD8, EXOC3, VKORC1L1, SAXO1, SULT1A3, CCNT2, CAMP, XCR1, NEDD9, PI4K2B, PABPC1, GPRIN1, TFRC, EIF4B, DDR2, NLRP8, THTPA, MT-CYB, PTGDR2, PSMC3, SMARCAL1, RGCC, TTF1, HK1, MBIP, SAMD8, MEFV, ZNF275, OTX2, MCM7, CCDC22, EID2, IRS1, OTUB1, BLK, GNG4, ARRB2, S100A8, FOXO4, VTN, SPRED1, NPR2, TICAM1, FCF1, GSK3A, CHTOP, ATP1A1, ATG4A, RPS6KA5, LOXL3, PRDM4, ATP5F1A, CREB3L3, RTN4, CPNE5, BMPR1B, CDH17, UBR1, HS6ST2, LRRK2, ARL5B, CTSS, HAS1, CEACAM1, NOA1, SCUBE3, TLR8, PTPRR, CALHM1, PRKRA, IL1RAP, OAZ2, NOL6, PSMD13, MYF6, BIN1, CD82, RPL27, RPL13, GATA4, ZDHHC18, ZPR1, CXCL5, PLXNB2, BCAT2, PTPN22, ATP1B3, GRAP2, PFKL, CAPN10, PRKD2, NF1, DLX1, DDX25, PPP1R15A, CRIPTO, KLHL32, MIF, HVCN1, HABP4, SDC2, SMTNL1, MAML2, BUD23, CDK5RAP2, UBAP1L, ARHGAP6, CCDC63, FLRT3, ERP29, IHH, CD86, CAMSAP2, VPS51, PPP1R15B, RET, ALKBH8, SEMA3B, PIGP, SLC16A7, GALT, ATP5F1B, ATG3, CRMP1, RRP7A, ZBTB48, RAN, CHST12, SGMS1, ADCY7, NUDT9, CNOT3, THY1, UBE2S, PLCB2, BRD7, MRPL15, ATP1A4, KLK1, GSTP1, NTN1, DLL4, RPL5, ZFP36, CCL4L1, PPP4R1, HRAS, CDKN1A, PPP1R37, LRTM1, SRF, PTF1A, PEX5, MEGF11, TES, CALM1, PCDHB4, SGSH, ALDOA, SCN2B, MEOX2, ACVRL1, SEMA3G, PTDSS1, TRH, IVNS1ABP, ACAT2, PPT1, RPN1, CITED2, NEUROG3, CNOT12, ITGA6, RXRA, SMAD2, CCL1, ALOX5, STEAP2, GUSB, PCDHB6, HNF4A, IL23A, PRKACA, ROCK2, TLR3, CSRNP2, L3MBTL2, PDCL3, TIMM13, CDK10, EPS8, DMPK, CCL19, TERF2IP, MYF5, CDH5, PIKFYVE, SHANK3, RO60, ATP1A2, MGAT5B, CAMK2D, ADRA2C, EPHA3, UQCR10, TERT, YARS1, SRSF5, SLIT2, CSN2, CORO1A, ORM1, TFAP2A, GK3, TMEM102, SLITRK2, PRKAA1, GPC1, CD40, MEGF8, MAPRE1, TRIM6, MT1HL1, CCL25, ITGB4, TENM2, ITPR2, SNTB1, NDUFS1, PBLD, BMP2, SPAST, PIN1, SNRPG, PSMD8, GRIA3, TBC1D12, MSH3, PFN3, NOLC1, ELMO2, ATP1A3, HNRNPD, MYC, CERS3, ATP6V0D1, CERS5, GNG3, XYLT1, EHF, INPPL1, SLC44A5, DNM1L, ORC1, EXTL3, DPEP1, ILK, UGT1A10, TARDBP
